Paper: PMC12052365
Source: Rummagene, which extracts columns of genes from supplementary tables. Genes are given as human symbols even where the study used another organism, and not in the table's order.

Column: lic-2025-0014-0005-545366.nxml-Table_2-Gene
Genes (71): IST1, NUMA1, EIF6, HNRNPL, ACSL4, SLC25A39, ZNF691, PTPA, SSH3, PTBP1, ADD3, RPL22, ECI1, CHD4, INF2, RALBP1, RABAC1, LRP1, DOCK11, DBNL, RPF1, HDAC5, RNF44, MRPL4, EPB41, GPS2, CCDC180, MKNK2, CREBRF, TM9SF2, CDC5L, EIF3G, COG3, MAP4K2, PRPF8, DDX41, UIMC1, RNF220, LRRFIP1, HMGB1, SIRT2, GOLGA2, NDUFS8, PRDX6, KHSRP, NFE2L2, PPP1R12C, ARCN1, CIC, GET3, BIRC2, FASN, PRRC2C, TRMT1, SHARPIN, UBR4, ATF2, M6PR, TRIM28, ZC3H4, TTYH3, CXCL3, TUBA1C, GPAA1, GRN, PNRC1, TRIP12, TMEM100, NAV2, NEXN, CHMP2A

Column: lic-2025-0014-0005-545366.nxml-Table_4-Gene
Genes (32): CHMP2A, SRM, UBA1, DIAPH1, MAP4K2, VAT1, F11R, BTBD6, PPP1R12C, P2RY11, GPS2, STAM, ARCN1, TUBA1C, PTTG1IP, SHARPIN, GET3, GDI1, M6PR, HNRNPL, PRPF8, MRPL4, TADA3, EPB41, ASGR1, ZNF117, IST1, BIRC2, PDK2, MFN2, MEX3C, ARHGAP45
